Paper: PMC6814550
Gene lists read by software from the paper's tables and supplementary files (Rummagene). Names were converted to human gene symbols, whatever the organism studied; row order is not kept.

Column: v1.xml-Table_2-Gene_symbol
Genes (51): ACKR1, PLA1A, CD74, GZMB, MYBL1, IL6R, IL2, CD4, TEK, PALMD, MS4A1, ICOS, EPO, PLAT, TNF, CD34, ROBO4, FOXP3, SELE, BCL2, CD8A, GATA3, RHOJ, FCGR3A, CDH13, CDH5, MALL, RPS6, SOX7, IL33R, RPS6KB1, IL10, VWF, KLF4, CAV1, GNLY, TGFB1, KLRF1, FGFBP2, CD3D, SH2D1B, IFNG, PSMB10, IL17A, IL4, TBX21, CX3CR1, TRIB1, PECAM1, IL21, THBD
